Paper: PMC13654940 (part 1 of 3)
Source: Rummagene, which extracts columns of genes from supplementary tables. Genes are given as human symbols even where the study used another organism, and not in the table's order.

Column: 42003_2026_10190_MOESM5_ESM.xlsx-brain_SV_SynGO-gene_hgnc_id; 42003_2026_10190_MOESM5_ESM.xlsx-brain_SV_SynGO-gene_hgnc_id_1
Genes (1308): AAK1, ABHD17A, ABHD17B, ABHD17C, ABHD6, ABI1, ABI2, ABI3, ABL1, ABLIM1, ABLIM3, ABR, ACAN, ACHE, ACTB, ACTBL2, ACTG1, ACTN1, ACTN2, ACTN4, ACTR2, ACTR3, ADAM10, ADAM22, ADAM23, ADCY1, ADCY8, ADCYAP1, ADD1, ADD2, ADGRA1, ADGRB1, ADGRB2, ADGRB3, ADGRL1, ADGRL3, ADORA1, ADRA2A, AFDN, AGAP1, AGAP2, AGO2, AGRN, AKAP1, AKAP12, AKAP5, AKAP7, AKAP9, AKR1A1, AKT1, ALDOC, ALK, ALS2, AMOT, AMPH, ANK3, ANKS1B, ANO1, ANO6, ANP32E, ANXA1, ANXA5, AP1B1, AP1G1, AP1M1, AP1S1, AP1S2, AP2A1, AP2A2, AP2B1, AP2M1, AP2S1, AP3B2, AP3D1, AP3M1, AP3M2, AP3S1, AP3S2, APBA1, APBA2, APBB1, APLP2, APOA4, APOE, APP, APPL1, ARC, ARF1, ARF4, ARF6, ARFGAP1, ARFGAP3, ARFGEF2, ARHGAP12, ARHGAP22, ARHGAP32, ARHGAP33, ARHGAP39, ARHGAP44, ARHGDIA, ARHGEF2, ARHGEF7, ARHGEF9, ARL6IP5, ARL8A, ARL8B, ARPC1A, ARPC2, ARPC3, ARPC5, ARPC5L, ARRB1, ARRB2, ASAP1, ATAD1, ATG16L1, ATG5, ATG7, ATG9A, ATM, ATP1A3, ATP2B1, ATP2B2, ATP2B4, ATP6AP1, ATP6AP2, ATP6V0A1, ATP6V0C, ATP6V0D1, ATP6V0E2, ATP6V1A, ATP6V1B1, ATP6V1B2, ATP6V1C1, ATP6V1D, ATP6V1E1, ATP6V1F, ATP6V1G1, ATP6V1G2, ATP6V1H, ATP8A1, AVP, BACE1, BAIAP2, BAIAP3, BCAN, BCAS1, BCL11A, BCL2L1, BCR, BDNF, BEGAIN, BIN1, BLOC1S1, BLTP1, BRAF, BRINP1, BRSK1, BSN, BTBD8, BTBD9, C1QA, C1QB, C1QC, C1QL3, C9orf72, CABP1, CACNA1A, CACNA1B, CACNA1C, CACNA2D1, CACNA2D2, CACNA2D3, CACNB1, CACNB2, CACNB4, CACNG2, CACNG3, CACNG4, CACNG5, CACNG7, CADM1, CADM2, CADM3, CADM4, CADPS, CADPS2, CALB1, CALB2, CALM2, CALR, CALY, CAMK1, CAMK2A, CAMK2B, CAMK2D, CAMK2G, CAMKV, CANX, CAP1, CAP2, CAPN1, CAPN2, CAPRIN1, CAPZB, CARMIL3, CASK, CASKIN1, CASP3, CASR, CBLB, CBLN1, CBLN2, CBLN3, CBLN4, CC2D1A, CCK, CD2AP, CD44, CD47, CDC42, CDH10, CDH11, CDH13, CDH2, CDH6, CDH8, CDK16, CDK5, CDK5R1, CDK5R2, CDKL5, CELSR3, CFL1, CHD4, CHMP2B, CHMP4B, CHRM1, CHRM2, CHRM3, CHRNA4, CHRNA7, CHRNB2, CLASP2, CLCN3, CLMP, CLPTM1, CLSTN1, CLSTN2, CLSTN3, CLTB, CLTC, CLU, CNIH2, CNIH3, CNKSR2, CNN3, CNNM2, CNR1, CNRIP1, CNTN1, CNTN2, CNTN5, CNTN6, CNTNAP1, CNTNAP2, CNTNAP4, COMT, CORO1A, CORO1B, CPEB3, CPEB4, CPLX1, CPLX2, CPLX3, CPNE4, CPNE6, CPNE7, CPSF2, CPT1C, CRELD1, CRH, CRHR1, CRIPT, CRK, CRKL, CRMP1, CRTAC1, CRTC1, CSNK2B, CSPG5, CTBP1, CTBP2, CTNNA2, CTNNB1, CTNND1, CTNND2, CTSD, CTTN, CTTNBP2, CUL3, CXADR, CYFIP1, CYFIP2, CYLD, CYTH1, CYTH2, DAAM1, DAB1, DAG1, DAGLA, DAPK1, DBN1, DBNL, DCC, DCLK1, DCX, DDN, DDX3X, DGCR8, DGKB, DGKE, DGKI, DGKQ, DGKZ, DIAPH1, DIP2A, DIXDC1, DLG1, DLG2, DLG3, DLG4, DLG5, DLGAP1, DLGAP2, DLGAP3, DLGAP4, DMD, DMTN, DMXL2, DNAJB1, DNAJC5, DNAJC6, DNM1, DNM1L, DNM2, DNM3, DNMBP, DOC2A, DOC2B, DOCK1, DOCK10, DOCK4, DPP6, DPYSL2, DPYSL3, DPYSL5, DROSHA, DRP2, DSTN, DTNB, DVL1, DVL3, DYNLL2, EEA1, EEF1A1, EEF1A2, EEF1D, EEF2, EFNB1, EFNB2, EFNB3, EFR3A, EGFR, EGLN1, EHD1, EIF1AX, EIF2B2, EIF2S1, EIF2S2, EIF3A, EIF3B, EIF3D, EIF3E, EIF3F, EIF3I, EIF3L, EIF4A3, EIF4B, EIF4E, EIF4EBP2, EIF4G1, EIF4G2, EIF4G3, EIF5, EIF5A, EIF5B, EIF6, ELAVL1, ELAVL2, ELAVL4, ELFN1, ELFN2, ELMO1, ELMOD1, ENAH, EPB41L1, EPB41L3, EPHA4, EPHA7, EPHB1, EPHB2, EPN1, EPN2, EPS15, EPS15L1, EPS8, ERBB2, ERBB4, ERBIN, ERC1, ERC2, EXOC2, EXOC3, EXOC4, EXOC7, EZR, FAAH, FABP5, FAM107A, FAM171B, FARP1, FBXL20, FBXO2, FBXO45, FCHO1, FCHO2, FEZ1, FGA, FGB, FGFR1, FGG, FKBP1A, FLNA, FLOT1, FLOT2, FLRT2, FLRT3, FMNL2, FRMPD4, FRRS1L, FUBP1, FUS, FXR1, FXYD6, FYN, FZD3, GABARAP, GABBR1, GABBR2, GABRA1, GABRA2, GABRA3, GABRA4, GABRA5, GABRA6, GABRB1, GABRB2, GABRB3, GABRD, GABRG2, GAD1, GAD2, GAP43, GAPDH, GDA, GDI1, GDI2, GIPC1, GIT1, GIT2, GLRA1, GLRB, GNA11, GNA13, GNAI1, GNAI2, GNAL, GNAO1, GNAQ, GNAS, GNAZ, GNB1, GNB2, GNB4, GNB5, GNG12, GNG13, GNG2, GNG3, GNG4, GNG7, GPC1, GPC4, GPC6, GPHN, GPM6A, GPR158, GPSM2, GRB2, GRIA1, GRIA3, GRIA4, GRID1, GRID2, GRID2IP, GRIK2, GRIK3, GRIN1, GRIN2A, GRIN2B, GRIP1, GRIPAP1, GRK2, GRK3, GRM1, GRM2, GRM3, GRM4, GRM5, GRM7, GRM8, GRN, GRP, GSK3B, GUCY1A1, GUCY1B1, HABP4, HAP1, HAPLN1, HCN1, HCRT, HIP1, HIP1R, HNRNPA0, HNRNPA1, HNRNPA2B1, HNRNPA3, HNRNPAB, HNRNPD, HNRNPF, HNRNPH1, HNRNPH2, HNRNPK, HNRNPL, HNRNPLL, HNRNPM, HNRNPU, HNRNPUL1, HNRNPUL2, HOMER1, HOMER2, HOMER3, HPCA, HRAS, HSP90AA1, HSPA8, HTR2A, ICAM5, IGF1R, IGSF11, IGSF21, IGSF8, IL1RAP, INA, INPP4A, IQGAP1, IQSEC1, IQSEC2, IQSEC3, ITGA3, ITGA5, ITGB1, ITGB3, ITGB5, ITPKA, ITPR1, ITPR3, ITSN1, JAK2, KALRN, KCNA1, KCNA2, KCNA3, KCNA4, KCNAB2, KCNB1, KCNC1, KCNC2, KCNC3, KCNC4, KCND2, KCND3, KCNH1, KCNJ11, KCNJ3, KCNJ6, KCNJ9, KCNK1, KCNK2, KCNMA1, KCNN2, KCNQ2, KCNQ3, KCNQ5, KCNT1, KCTD12, KCTD16, KCTD8, KIF1B, KIF21A, KIF21B, KIF2A, KIF3A, KIF3B, KIF5A, KIF5B, KIF5C, KIFAP3, KPNA1, KPNA2, LAMA2, LAMA4, LAMB2, LAMP1, LAMP5, LASP1, LATS1, LGI1, LHFPL4, LIMK1, LIN7A, LIN7B, LIN7C, LINGO1, LINGO2, LMAN1, LPAR1, LRFN1, LRFN2, LRFN3, LRFN4, LRFN5, LRP1, LRP4, LRP8, LRRC4, LRRC4B, LRRC4C, LRRC7, LRRK2, LRRTM1, LRRTM2, LRRTM3, LRRTM4, LYN, LZTS1, LZTS3, MADD, MAGI1, MAGI2, MAGI3, MAL2, MAP1A, MAP1B, MAP1LC3A, MAP1LC3B, MAP2, MAP2K1, MAPK1, MAPK10, MAPK14, MAPK3, MAPK8, MAPK9, MARCKS, MARCKSL1, MARK1, MARK2, MCTP1, MDGA1, MDGA2, MECP2, MGLL, MIB1, MIB2, MINK1, MKLN1, MLF2, MOB4, MPDZ, MPP1, MPP2, MRTFA, MRTFB, MTOR, MYH10, MYLK, MYO5A, MYO6, MYO9A, NAE1, NAPA, NAPB, NAPEPLD, NAPG, NBEA, NCAM1, NCAM2, NCAN, NCDN, NCKAP1, NCKIPSD, NCS1, NCSTN, NECAB2, NECAP1, NECTIN1, NECTIN3, NEDD4, NEDD4L, NEDD8, NEFH, NEFL, NEFM, NEGR1, NEO1, NETO1, NETO2, NF1, NGDN, NGEF, NGFR, NLGN1, NLGN2, NLGN3, NOS1, NOS1AP, NPTN, NPTX1, NPTX2, NPY, NPY1R, NR3C1, NRCAM, NRGN, NRN1, NRP1, NRP2, NRXN2, NRXN3, NSF, NSG1, NSG2, NSMF, NTM, NTN1, NTNG1, NTNG2, NTRK2, NTRK3, NUDT3, NUMB, NUMBL, NWD2, NXPH1, OGT, OLFM1, OLFM2, OPHN1, OPRM1, OSBPL2, OTOF, OXT, P2RX7, P2RY1, PABPC1, PACSIN1, PACSIN2, PAFAH1B1, PAK2, PAK3, PAK5, PAK6, PALM, PARK7, PARN, PCBP1, PCBP2, PCDH8, PCLO, PDE10A, PDE4A, PDLIM4, PDLIM5, PDXP, PENK, PFN1, PFN2, PGRMC2, PHACTR1, PHB1, PHB2, PHF24, PI4K2A, PICALM, PIK3C3, PIN1, PIP5K1C, PJA2, PLAT, PLCB1, PLCB3, PLCG1, PLCXD3, PLEKHG5, PLG, PLK2, PLPPR4, PLS3, PLXNA1, PLXNA4, PLXNB1, PLXNC1, PLXND1, PNKD, PORCN, PPA2, PPFIA2, PPFIA3, PPM1H, PPP1CA, PPP1CC, PPP1R1B, PPP1R9B, PPP2CA, PPP2R1A, PPP2R2A, PPP3CA, PPP3CB, PPP3CC, PPP3R1, PPT1, PRAF2, PRICKLE1, PRICKLE2, PRKACA, PRKAR1A, PRKAR1B, PRKAR2B, PRKCA, PRKCB, PRKCD, PRKCE, PRKCG, PRKCI, PRMT8, PRNP, PRRT1, PRRT2, PRUNE2, PSD, PSD2, PSD3, PSEN2, PTEN, PTK2, PTK2B, PTN, PTPN1, PTPN23, PTPRA, PTPRD, PTPRF, PTPRN2, PTPRO, PTPRS, PTPRT, PTPRZ1, PUM2, PURA, PURG, QKI, RAB10, RAB11A, RAB11B, RAB11FIP5, RAB14, RAB18, RAB1A, RAB1B, RAB21, RAB26, RAB27B, RAB2A, RAB33B, RAB35, RAB3A, RAB3B, RAB3C, RAB4A, RAB4B, RAB5A, RAB5B, RAB5C, RAB6A, RAB6B, RAB7A, RAB8A, RAB8B, RABAC1, RABEP1, RABGEF1, RAC1, RAC3, RALA, RALBP1, RANBP6, RAP1A, RAP1B, RAP2A, RAPGEF2, RAPGEF4, RASGRF1, RASGRF2, RBMX, RDX, RELA, RELN, RGS12, RGS14, RGS7, RGS7BP, RGS9, RHEB, RHOA, RHOB, RHOG, RIMBP2, RIMS1, RIMS2, RIMS3, RIMS4, RMDN3, RNF34, ROCK1, ROCK2, ROGDI, RPH3A, RPL10, RPL11, RPL12, RPL13, RPL13A, RPL14, RPL15, RPL17, RPL18, RPL18A, RPL19, RPL21, RPL22, RPL23, RPL23A, RPL24, RPL26, RPL27, RPL27A, RPL28, RPL29, RPL3, RPL30, RPL31, RPL32, RPL34, RPL35, RPL35A, RPL36, RPL36A, RPL37A, RPL38, RPL4, RPL5, RPL6, RPL7, RPL7A, RPL8, RPL9, RPLP0, RPLP2, RPS10, RPS11, RPS12, RPS13, RPS14, RPS15, RPS15A, RPS16, RPS17, RPS18, RPS19, RPS2, RPS20, RPS21, RPS23, RPS24, RPS25, RPS26, RPS27A, RPS28, RPS3, RPS4X, RPS5, RPS6, RPS6KA1, RPS6KA4, RPS6KA5, RPS6KB1, RPS6KC1, RPS7, RPS8, RPS9, RPSA, RTN3, RTN4, RTN4R, S1PR1, S1PR5, SACM1L, SAMD4A, SARM1, SCAMP1, SCAMP5, SCG2, SCN1A, SCN2A, SCN8A, SCRIB, SCRN1, SDC2, SDCBP, SEC22B, SEMA3A, SEMA4B, SEMA4C, SEMA4D, SEMA4F, SEMA7A, SEPTIN11, SEPTIN2, SEPTIN3, SEPTIN4, SEPTIN5, SEPTIN6, SEPTIN7, SEPTIN8, SEPTIN9, SEZ6L, SFPQ, SGIP1, SGTA, SH3GL1, SH3GL2, SH3GL3, SH3GLB2, SH3KBP1, SHANK1, SHANK2, SHANK3, SHARPIN, SHISA6, SHISA7, SHISA9, SIGMAR1, SIPA1L1, SIPA1L2, SIPA1L3, SIRT2, SKP1, SLC10A4, SLC12A5, SLC16A1, SLC16A7, SLC17A5, SLC17A6, SLC17A7, SLC17A8, SLC18A2, SLC1A1, SLC1A2, SLC1A6, SLC24A2, SLC29A1, SLC2A3, SLC2A4, SLC30A1, SLC30A3, SLC32A1, SLC3A2, SLC4A8, SLC6A1, SLC6A11, SLC6A17, SLC6A2, SLC6A3, SLC6A4, SLC6A6, SLC6A7, SLC6A8, SLC6A9, SLC8A1, SLC8A2, SLC8A3, SLC9A6, SLIT2, SLITRK1, SLITRK2, SLITRK3, SLITRK4, SLITRK5, SNAP23, SNAP25, SNAP29, SNAP47, SNAP91, SNAPIN, SNCA, SNCB, SNPH, SNX1, SNX14, SNX16, SNX27, SNX4, SNX6, SNX9, SORCS3, SORT1, SOS1, SPARC, SPARCL1, SPTAN1, SPTBN1, SQSTM1, SRC, SRCIN1, SRGAP2, SRGAP3, SRPK2, SST, STAT3, STAU1, STAU2, STK38, STK38L, STON2, STRN, STRN3, STRN4, STX12, STX16, STX1A, STX1B, STX3, STX4, STX6, STXBP1, STXBP5, STXBP5L, SUMO1, SUMO2, SUMO3, SUSD4, SV2A, SV2B, SV2C, SVOP, SWAP70, SYN1, SYN2, SYN3, SYNCRIP, SYNDIG1, SYNE1, SYNGAP1, SYNGR1, SYNGR3, SYNJ2, SYNPO, SYNPR, SYP, SYPL1, SYT1, SYT10, SYT11, SYT12, SYT17, SYT2, SYT3, SYT4, SYT6, SYT7, SYT9, TAC1, TAGLN3, TAMALIN, TANC1, TANC2, TAOK2, TBC1D24, TBC1D2B, TENM1, TENM4, TERF2, TFRC, THY1, TLN2, TMEM108, TMEM163, TMEM230, TMUB1, TNC, TNIK, TNK2, TNR, TPD52, TPRG1L, TRAF6, TRAPPC4, TRIM3, TRIM9, TRIO, TSC1, TSPAN7, TSPOAP1, TTYH1, TUBB, TUBB2B, TUFM, UBE2I, UBE2M, UBE2N, UBE2V1, UBE3A, UBE3B, UNC13A, UNC13B, UNC13C, USP14, USP46, USP5, USP8, USP9X, VAC14, VAMP1, VAMP2, VAMP3, VAMP4, VAMP7, VAPA, VASP, VCP, VCPIP1, VDAC1, VEZT, VGF, VLDLR, VPS11, VPS18, VPS26B, VPS29, VPS33B, VPS35, VPS45, VPS52, VTI1A, WASF1, WASF2, WASF3, WASL, WDR1, WDR7, WFS1, WLS, WNK1, WWC1, YBX1, YBX3, YES1, YWHAE, YWHAG, YWHAH, YWHAQ, YWHAZ, ZDHHC17, ZDHHC2, ZDHHC5, ZDHHC8

Column: 42003_2026_10190_MOESM5_ESM.xlsx-brain_SV_SynGO-gene_symbol; 42003_2026_10190_MOESM5_ESM.xlsx-brain_SV_SynGO-gene_symbol_1
Genes (1307): AAK1, ABHD17A, ABHD17B, ABHD17C, ABHD6, ABI1, ABI2, ABI3, ABL1, ABLIM1, ABLIM3, ABR, ACAN, ACHE, ACTB, ACTBL2, ACTG1, ACTN1, ACTN2, ACTN4, ACTR2, ACTR3, ADAM10, ADAM22, ADAM23, ADCY1, ADCY8, ADCYAP1, ADD1, ADD2, ADGRA1, ADGRB1, ADGRB2, ADGRB3, ADGRL1, ADGRL3, ADORA1, ADRA2A, AFDN, AGAP1, AGAP2, AGO2, AGRN, AKAP1, AKAP12, AKAP5, AKAP7, AKAP9, AKR1A1, AKT1, ALDOC, ALK, ALS2, AMOT, AMPH, ANK3, ANKS1B, ANO1, ANO6, ANP32E, ANXA1, ANXA5, AP1B1, AP1G1, AP1M1, AP1S1, AP1S2, AP2A1, AP2A2, AP2B1, AP2M1, AP2S1, AP3B2, AP3D1, AP3M1, AP3M2, AP3S1, AP3S2, APBA1, APBA2, APBB1, APLP2, APOA4, APOE, APP, APPL1, ARC, ARF1, ARF4, ARF6, ARFGAP1, ARFGAP3, ARFGEF2, ARHGAP12, ARHGAP22, ARHGAP32, ARHGAP33, ARHGAP39, ARHGAP44, ARHGDIA, ARHGEF2, ARHGEF7, ARHGEF9, ARL6IP5, ARL8A, ARL8B, ARPC1A, ARPC2, ARPC3, ARPC5, ARPC5L, ARRB1, ARRB2, ASAP1, ATAD1, ATG16L1, ATG5, ATG7, ATG9A, ATM, ATP1A3, ATP2B1, ATP2B2, ATP2B4, ATP6AP1, ATP6AP2, ATP6V0A1, ATP6V0C, ATP6V0D1, ATP6V0E2, ATP6V1A, ATP6V1B1, ATP6V1B2, ATP6V1C1, ATP6V1D, ATP6V1E1, ATP6V1F, ATP6V1G1, ATP6V1G2, ATP6V1H, ATP8A1, AVP, BACE1, BAIAP2, BAIAP3, BCAN, BCAS1, BCL11A, BCL2L1, BCR, BDNF, BEGAIN, BIN1, BLOC1S1, BLTP1, BRAF, BRINP1, BRSK1, BSN, BTBD8, BTBD9, C1QA, C1QB, C1QC, C1QL3, CABP1, CACNA1A, CACNA1B, CACNA1C, CACNA2D1, CACNA2D2, CACNA2D3, CACNB1, CACNB2, CACNB4, CACNG2, CACNG3, CACNG4, CACNG5, CACNG7, CADM1, CADM2, CADM3, CADM4, CADPS, CADPS2, CALB1, CALB2, CALM2, CALR, CALY, CAMK1, CAMK2A, CAMK2B, CAMK2D, CAMK2G, CAMKV, CANX, CAP1, CAP2, CAPN1, CAPN2, CAPRIN1, CAPZB, CARMIL3, CASK, CASKIN1, CASP3, CASR, CBLB, CBLN1, CBLN2, CBLN3, CBLN4, CC2D1A, CCK, CD2AP, CD44, CD47, CDC42, CDH10, CDH11, CDH13, CDH2, CDH6, CDH8, CDK16, CDK5, CDK5R1, CDK5R2, CDKL5, CELSR3, CFL1, CHD4, CHMP2B, CHMP4B, CHRM1, CHRM2, CHRM3, CHRNA4, CHRNA7, CHRNB2, CLASP2, CLCN3, CLMP, CLPTM1, CLSTN1, CLSTN2, CLSTN3, CLTB, CLTC, CLU, CNIH2, CNIH3, CNKSR2, CNN3, CNNM2, CNR1, CNRIP1, CNTN1, CNTN2, CNTN5, CNTN6, CNTNAP1, CNTNAP2, CNTNAP4, COMT, CORO1A, CORO1B, CPEB3, CPEB4, CPLX1, CPLX2, CPLX3, CPNE4, CPNE6, CPNE7, CPSF2, CPT1C, CRELD1, CRH, CRHR1, CRIPT, CRK, CRKL, CRMP1, CRTAC1, CRTC1, CSNK2B, CSPG5, CTBP1, CTBP2, CTNNA2, CTNNB1, CTNND1, CTNND2, CTSD, CTTN, CTTNBP2, CUL3, CXADR, CYFIP1, CYFIP2, CYLD, CYTH1, CYTH2, DAAM1, DAB1, DAG1, DAGLA, DAPK1, DBN1, DBNL, DCC, DCLK1, DCX, DDN, DDX3X, DGCR8, DGKB, DGKE, DGKI, DGKQ, DGKZ, DIAPH1, DIP2A, DIXDC1, DLG1, DLG2, DLG3, DLG4, DLG5, DLGAP1, DLGAP2, DLGAP3, DLGAP4, DMD, DMTN, DMXL2, DNAJB1, DNAJC5, DNAJC6, DNM1, DNM1L, DNM2, DNM3, DNMBP, DOC2A, DOC2B, DOCK1, DOCK10, DOCK4, DPP6, DPYSL2, DPYSL3, DPYSL5, DROSHA, DRP2, DSTN, DTNB, DVL1, DVL3, DYNLL2, EEA1, EEF1A1, EEF1A2, EEF1D, EEF2, EFNB1, EFNB2, EFNB3, EFR3A, EGFR, EGLN1, EHD1, EIF1AX, EIF2B2, EIF2S1, EIF2S2, EIF3A, EIF3B, EIF3D, EIF3E, EIF3F, EIF3I, EIF3L, EIF4A3, EIF4B, EIF4E, EIF4EBP2, EIF4G1, EIF4G2, EIF4G3, EIF5, EIF5A, EIF5B, EIF6, ELAVL1, ELAVL2, ELAVL4, ELFN1, ELFN2, ELMO1, ELMOD1, ENAH, EPB41L1, EPB41L3, EPHA4, EPHA7, EPHB1, EPHB2, EPN1, EPN2, EPS15, EPS15L1, EPS8, ERBB2, ERBB4, ERBIN, ERC1, ERC2, EXOC2, EXOC3, EXOC4, EXOC7, EZR, FAAH, FABP5, FAM107A, FAM171B, FARP1, FBXL20, FBXO2, FBXO45, FCHO1, FCHO2, FEZ1, FGA, FGB, FGFR1, FGG, FKBP1A, FLNA, FLOT1, FLOT2, FLRT2, FLRT3, FMNL2, FRMPD4, FRRS1L, FUBP1, FUS, FXR1, FXYD6, FYN, FZD3, GABARAP, GABBR1, GABBR2, GABRA1, GABRA2, GABRA3, GABRA4, GABRA5, GABRA6, GABRB1, GABRB2, GABRB3, GABRD, GABRG2, GAD1, GAD2, GAP43, GAPDH, GDA, GDI1, GDI2, GIPC1, GIT1, GIT2, GLRA1, GLRB, GNA11, GNA13, GNAI1, GNAI2, GNAL, GNAO1, GNAQ, GNAS, GNAZ, GNB1, GNB2, GNB4, GNB5, GNG12, GNG13, GNG2, GNG3, GNG4, GNG7, GPC1, GPC4, GPC6, GPHN, GPM6A, GPR158, GPSM2, GRB2, GRIA1, GRIA3, GRIA4, GRID1, GRID2, GRID2IP, GRIK2, GRIK3, GRIN1, GRIN2A, GRIN2B, GRIP1, GRIPAP1, GRK2, GRK3, GRM1, GRM2, GRM3, GRM4, GRM5, GRM7, GRM8, GRN, GRP, GSK3B, GUCY1A1, GUCY1B1, HABP4, HAP1, HAPLN1, HCN1, HCRT, HIP1, HIP1R, HNRNPA0, HNRNPA1, HNRNPA2B1, HNRNPA3, HNRNPAB, HNRNPD, HNRNPF, HNRNPH1, HNRNPH2, HNRNPK, HNRNPL, HNRNPLL, HNRNPM, HNRNPU, HNRNPUL1, HNRNPUL2, HOMER1, HOMER2, HOMER3, HPCA, HRAS, HSP90AA1, HSPA8, HTR2A, ICAM5, IGF1R, IGSF11, IGSF21, IGSF8, IL1RAP, INA, INPP4A, IQGAP1, IQSEC1, IQSEC2, IQSEC3, ITGA3, ITGA5, ITGB1, ITGB3, ITGB5, ITPKA, ITPR1, ITPR3, ITSN1, JAK2, KALRN, KCNA1, KCNA2, KCNA3, KCNA4, KCNAB2, KCNB1, KCNC1, KCNC2, KCNC3, KCNC4, KCND2, KCND3, KCNH1, KCNJ11, KCNJ3, KCNJ6, KCNJ9, KCNK1, KCNK2, KCNMA1, KCNN2, KCNQ2, KCNQ3, KCNQ5, KCNT1, KCTD12, KCTD16, KCTD8, KIF1B, KIF21A, KIF21B, KIF2A, KIF3A, KIF3B, KIF5A, KIF5B, KIF5C, KIFAP3, KPNA1, KPNA2, LAMA2, LAMA4, LAMB2, LAMP1, LAMP5, LASP1, LATS1, LGI1, LHFPL4, LIMK1, LIN7A, LIN7B, LIN7C, LINGO1, LINGO2, LMAN1, LPAR1, LRFN1, LRFN2, LRFN3, LRFN4, LRFN5, LRP1, LRP4, LRP8, LRRC4, LRRC4B, LRRC4C, LRRC7, LRRK2, LRRTM1, LRRTM2, LRRTM3, LRRTM4, LYN, LZTS1, LZTS3, MADD, MAGI1, MAGI2, MAGI3, MAL2, MAP1A, MAP1B, MAP1LC3A, MAP1LC3B, MAP2, MAP2K1, MAPK1, MAPK10, MAPK14, MAPK3, MAPK8, MAPK9, MARCKS, MARCKSL1, MARK1, MARK2, MCTP1, MDGA1, MDGA2, MECP2, MGLL, MIB1, MIB2, MINK1, MKLN1, MLF2, MOB4, MPDZ, MPP1, MPP2, MRTFA, MRTFB, MTOR, MYH10, MYLK, MYO5A, MYO6, MYO9A, NAE1, NAPA, NAPB, NAPEPLD, NAPG, NBEA, NCAM1, NCAM2, NCAN, NCDN, NCKAP1, NCKIPSD, NCS1, NCSTN, NECAB2, NECAP1, NECTIN1, NECTIN3, NEDD4, NEDD4L, NEDD8, NEFH, NEFL, NEFM, NEGR1, NEO1, NETO1, NETO2, NF1, NGDN, NGEF, NGFR, NLGN1, NLGN2, NLGN3, NOS1, NOS1AP, NPTN, NPTX1, NPTX2, NPY, NPY1R, NR3C1, NRCAM, NRGN, NRN1, NRP1, NRP2, NRXN2, NRXN3, NSF, NSG1, NSG2, NSMF, NTM, NTN1, NTNG1, NTNG2, NTRK2, NTRK3, NUDT3, NUMB, NUMBL, NWD2, NXPH1, OGT, OLFM1, OLFM2, OPHN1, OPRM1, OSBPL2, OTOF, OXT, P2RX7, P2RY1, PABPC1, PACSIN1, PACSIN2, PAFAH1B1, PAK2, PAK3, PAK5, PAK6, PALM, PARK7, PARN, PCBP1, PCBP2, PCDH8, PCLO, PDE10A, PDE4A, PDLIM4, PDLIM5, PDXP, PENK, PFN1, PFN2, PGRMC2, PHACTR1, PHB1, PHB2, PHF24, PI4K2A, PICALM, PIK3C3, PIN1, PIP5K1C, PJA2, PLAT, PLCB1, PLCB3, PLCG1, PLCXD3, PLEKHG5, PLG, PLK2, PLPPR4, PLS3, PLXNA1, PLXNA4, PLXNB1, PLXNC1, PLXND1, PNKD, PORCN, PPA2, PPFIA2, PPFIA3, PPM1H, PPP1CA, PPP1CC, PPP1R1B, PPP1R9B, PPP2CA, PPP2R1A, PPP2R2A, PPP3CA, PPP3CB, PPP3CC, PPP3R1, PPT1, PRAF2, PRICKLE1, PRICKLE2, PRKACA, PRKAR1A, PRKAR1B, PRKAR2B, PRKCA, PRKCB, PRKCD, PRKCE, PRKCG, PRKCI, PRMT8, PRNP, PRRT1, PRRT2, PRUNE2, PSD, PSD2, PSD3, PSEN2, PTEN, PTK2, PTK2B, PTN, PTPN1, PTPN23, PTPRA, PTPRD, PTPRF, PTPRN2, PTPRO, PTPRS, PTPRT, PTPRZ1, PUM2, PURA, PURG, QKI, RAB10, RAB11A, RAB11B, RAB11FIP5, RAB14, RAB18, RAB1A, RAB1B, RAB21, RAB26, RAB27B, RAB2A, RAB33B, RAB35, RAB3A, RAB3B, RAB3C, RAB4A, RAB4B, RAB5A, RAB5B, RAB5C, RAB6A, RAB6B, RAB7A, RAB8A, RAB8B, RABAC1, RABEP1, RABGEF1, RAC1, RAC3, RALA, RALBP1, RANBP6, RAP1A, RAP1B, RAP2A, RAPGEF2, RAPGEF4, RASGRF1, RASGRF2, RBMX, RDX, RELA, RELN, RGS12, RGS14, RGS7, RGS7BP, RGS9, RHEB, RHOA, RHOB, RHOG, RIMBP2, RIMS1, RIMS2, RIMS3, RIMS4, RMDN3, RNF34, ROCK1, ROCK2, ROGDI, RPH3A, RPL10, RPL11, RPL12, RPL13, RPL13A, RPL14, RPL15, RPL17, RPL18, RPL18A, RPL19, RPL21, RPL22, RPL23, RPL23A, RPL24, RPL26, RPL27, RPL27A, RPL28, RPL29, RPL3, RPL30, RPL31, RPL32, RPL34, RPL35, RPL35A, RPL36, RPL36A, RPL37A, RPL38, RPL4, RPL5, RPL6, RPL7, RPL7A, RPL8, RPL9, RPLP0, RPLP2, RPS10, RPS11, RPS12, RPS13, RPS14, RPS15, RPS15A, RPS16, RPS17, RPS18, RPS19, RPS2, RPS20, RPS21, RPS23, RPS24, RPS25, RPS26, RPS27A, RPS28, RPS3, RPS4X, RPS5, RPS6, RPS6KA1, RPS6KA4, RPS6KA5, RPS6KB1, RPS6KC1, RPS7, RPS8, RPS9, RPSA, RTN3, RTN4, RTN4R, S1PR1, S1PR5, SACM1L, SAMD4A, SARM1, SCAMP1, SCAMP5, SCG2, SCN1A, SCN2A, SCN8A, SCRIB, SCRN1, SDC2, SDCBP, SEC22B, SEMA3A, SEMA4B, SEMA4C, SEMA4D, SEMA4F, SEMA7A, SEPTIN11, SEPTIN2, SEPTIN3, SEPTIN4, SEPTIN5, SEPTIN6, SEPTIN7, SEPTIN8, SEPTIN9, SEZ6L, SFPQ, SGIP1, SGTA, SH3GL1, SH3GL2, SH3GL3, SH3GLB2, SH3KBP1, SHANK1, SHANK2, SHANK3, SHARPIN, SHISA6, SHISA7, SHISA9, SIGMAR1, SIPA1L1, SIPA1L2, SIPA1L3, SIRT2, SKP1, SLC10A4, SLC12A5, SLC16A1, SLC16A7, SLC17A5, SLC17A6, SLC17A7, SLC17A8, SLC18A2, SLC1A1, SLC1A2, SLC1A6, SLC24A2, SLC29A1, SLC2A3, SLC2A4, SLC30A1, SLC30A3, SLC32A1, SLC3A2, SLC4A8, SLC6A1, SLC6A11, SLC6A17, SLC6A2, SLC6A3, SLC6A4, SLC6A6, SLC6A7, SLC6A8, SLC6A9, SLC8A1, SLC8A2, SLC8A3, SLC9A6, SLIT2, SLITRK1, SLITRK2, SLITRK3, SLITRK4, SLITRK5, SNAP23, SNAP25, SNAP29, SNAP47, SNAP91, SNAPIN, SNCA, SNCB, SNPH, SNX1, SNX14, SNX16, SNX27, SNX4, SNX6, SNX9, SORCS3, SORT1, SOS1, SPARC, SPARCL1, SPTAN1, SPTBN1, SQSTM1, SRC, SRCIN1, SRGAP2, SRGAP3, SRPK2, SST, STAT3, STAU1, STAU2, STK38, STK38L, STON2, STRN, STRN3, STRN4, STX12, STX16, STX1A, STX1B, STX3, STX4, STX6, STXBP1, STXBP5, STXBP5L, SUMO1, SUMO2, SUMO3, SUSD4, SV2A, SV2B, SV2C, SVOP, SWAP70, SYN1, SYN2, SYN3, SYNCRIP, SYNDIG1, SYNE1, SYNGAP1, SYNGR1, SYNGR3, SYNJ2, SYNPO, SYNPR, SYP, SYPL1, SYT1, SYT10, SYT11, SYT12, SYT17, SYT2, SYT3, SYT4, SYT6, SYT7, SYT9, TAC1, TAGLN3, TAMALIN, TANC1, TANC2, TAOK2, TBC1D24, TBC1D2B, TENM1, TENM4, TERF2, TFRC, THY1, TLN2, TMEM108, TMEM163, TMEM230, TMUB1, TNC, TNIK, TNK2, TNR, TPD52, TPRG1L, TRAF6, TRAPPC4, TRIM3, TRIM9, TRIO, TSC1, TSPAN7, TSPOAP1, TTYH1, TUBB, TUBB2B, TUFM, UBE2I, UBE2M, UBE2N, UBE2V1, UBE3A, UBE3B, UNC13A, UNC13B, UNC13C, USP14, USP46, USP5, USP8, USP9X, VAC14, VAMP1, VAMP2, VAMP3, VAMP4, VAMP7, VAPA, VASP, VCP, VCPIP1, VDAC1, VEZT, VGF, VLDLR, VPS11, VPS18, VPS26B, VPS29, VPS33B, VPS35, VPS45, VPS52, VTI1A, WASF1, WASF2, WASF3, WASL, WDR1, WDR7, WFS1, WLS, WNK1, WWC1, YBX1, YBX3, YES1, YWHAE, YWHAG, YWHAH, YWHAQ, YWHAZ, ZDHHC17, ZDHHC2, ZDHHC5, ZDHHC8

Column: 42003_2026_10190_MOESM5_ESM.xlsx-brain_SV_SynGO-your_genelist_input_1
Genes (1307): AAK1, ABHD17A, ABHD17B, ABHD17C, ABHD6, ABI1, ABI2, ABI3, ABL1, ABLIM1, ABLIM3, ABR, ACAN, ACHE, ACTB, ACTBL2, ACTG1, ACTN1, ACTN2, ACTN4, ACTR2, ACTR3, ADAM10, ADAM22, ADAM23, ADCY1, ADCY8, ADCYAP1, ADD1, ADD2, ADGRA1, ADGRB1, ADGRB2, ADGRB3, ADGRL1, ADGRL3, ADORA1, ADRA2A, AFDN, AGAP1, AGAP2, AGO2, AGRN, AKAP1, AKAP12, AKAP5, AKAP7, AKAP9, AKR1A1, AKT1, ALDOC, ALK, ALS2, AMOT, AMPH, ANK3, ANKS1B, ANO1, ANO6, ANP32E, ANXA1, ANXA5, AP1B1, AP1G1, AP1M1, AP1S1, AP1S2, AP2A1, AP2A2, AP2B1, AP2M1, AP2S1, AP3B2, AP3D1, AP3M1, AP3M2, AP3S1, AP3S2, APBA1, APBA2, APBB1, APLP2, APOA4, APOE, APP, APPL1, ARC, ARF1, ARF4, ARF6, ARFGAP1, ARFGAP3, ARFGEF2, ARHGAP12, ARHGAP22, ARHGAP32, ARHGAP33, ARHGAP39, ARHGAP44, ARHGDIA, ARHGEF2, ARHGEF7, ARHGEF9, ARL6IP5, ARL8A, ARL8B, ARPC1A, ARPC2, ARPC3, ARPC5, ARPC5L, ARRB1, ARRB2, ASAP1, ATAD1, ATG16L1, ATG5, ATG7, ATG9A, ATM, ATP1A3, ATP2B1, ATP2B2, ATP2B4, ATP6AP1, ATP6AP2, ATP6V0A1, ATP6V0C, ATP6V0D1, ATP6V0E2, ATP6V1A, ATP6V1B1, ATP6V1B2, ATP6V1C1, ATP6V1D, ATP6V1E1, ATP6V1F, ATP6V1G1, ATP6V1G2, ATP6V1H, ATP8A1, AVP, BACE1, BAIAP2, BAIAP3, BCAN, BCAS1, BCL11A, BCL2L1, BCR, BDNF, BEGAIN, BIN1, BLOC1S1, BLTP1, BRAF, BRINP1, BRSK1, BSN, BTBD8, BTBD9, C1QA, C1QB, C1QC, C1QL3, CABP1, CACNA1A, CACNA1B, CACNA1C, CACNA2D1, CACNA2D2, CACNA2D3, CACNB1, CACNB2, CACNB4, CACNG2, CACNG3, CACNG4, CACNG5, CACNG7, CADM1, CADM2, CADM3, CADM4, CADPS, CADPS2, CALB1, CALB2, CALM2, CALR, CALY, CAMK1, CAMK2A, CAMK2B, CAMK2D, CAMK2G, CAMKV, CANX, CAP1, CAP2, CAPN1, CAPN2, CAPRIN1, CAPZB, CARMIL3, CASK, CASKIN1, CASP3, CASR, CBLB, CBLN1, CBLN2, CBLN3, CBLN4, CC2D1A, CCK, CD2AP, CD44, CD47, CDC42, CDH10, CDH11, CDH13, CDH2, CDH6, CDH8, CDK16, CDK5, CDK5R1, CDK5R2, CDKL5, CELSR3, CFL1, CHD4, CHMP2B, CHMP4B, CHRM1, CHRM2, CHRM3, CHRNA4, CHRNA7, CHRNB2, CLASP2, CLCN3, CLMP, CLPTM1, CLSTN1, CLSTN2, CLSTN3, CLTB, CLTC, CLU, CNIH2, CNIH3, CNKSR2, CNN3, CNNM2, CNR1, CNRIP1, CNTN1, CNTN2, CNTN5, CNTN6, CNTNAP1, CNTNAP2, CNTNAP4, COMT, CORO1A, CORO1B, CPEB3, CPEB4, CPLX1, CPLX2, CPLX3, CPNE4, CPNE6, CPNE7, CPSF2, CPT1C, CRELD1, CRH, CRHR1, CRIPT, CRK, CRKL, CRMP1, CRTAC1, CRTC1, CSNK2B, CSPG5, CTBP1, CTBP2, CTNNA2, CTNNB1, CTNND1, CTNND2, CTSD, CTTN, CTTNBP2, CUL3, CXADR, CYFIP1, CYFIP2, CYLD, CYTH1, CYTH2, DAAM1, DAB1, DAG1, DAGLA, DAPK1, DBN1, DBNL, DCC, DCLK1, DCX, DDN, DDX3X, DGCR8, DGKB, DGKE, DGKI, DGKQ, DGKZ, DIAPH1, DIP2A, DIXDC1, DLG1, DLG2, DLG3, DLG4, DLG5, DLGAP1, DLGAP2, DLGAP3, DLGAP4, DMD, DMTN, DMXL2, DNAJB1, DNAJC5, DNAJC6, DNM1, DNM1L, DNM2, DNM3, DNMBP, DOC2A, DOC2B, DOCK1, DOCK10, DOCK4, DPP6, DPYSL2, DPYSL3, DPYSL5, DROSHA, DRP2, DSTN, DTNB, DVL1, DVL3, DYNLL2, EEA1, EEF1A1, EEF1A2, EEF1D, EEF2, EFNB1, EFNB2, EFNB3, EFR3A, EGFR, EGLN1, EHD1, EIF1AX, EIF2B2, EIF2S1, EIF2S2, EIF3A, EIF3B, EIF3D, EIF3E, EIF3F, EIF3I, EIF3L, EIF4A3, EIF4B, EIF4E, EIF4EBP2, EIF4G1, EIF4G2, EIF4G3, EIF5, EIF5A, EIF5B, EIF6, ELAVL1, ELAVL2, ELAVL4, ELFN1, ELFN2, ELMO1, ELMOD1, ENAH, EPB41L1, EPB41L3, EPHA4, EPHA7, EPHB1, EPHB2, EPN1, EPN2, EPS15, EPS15L1, EPS8, ERBB2, ERBB4, ERBIN, ERC1, ERC2, EXOC2, EXOC3, EXOC4, EXOC7, EZR, FAAH, FABP5, FAM107A, FAM171B, FARP1, FBXL20, FBXO2, FBXO45, FCHO1, FCHO2, FEZ1, FGA, FGB, FGFR1, FGG, FKBP1A, FLNA, FLOT1, FLOT2, FLRT2, FLRT3, FMNL2, FRMPD4, FRRS1L, FUBP1, FUS, FXR1, FXYD6, FYN, FZD3, GABARAP, GABBR1, GABBR2, GABRA1, GABRA2, GABRA3, GABRA4, GABRA5, GABRA6, GABRB1, GABRB2, GABRB3, GABRD, GABRG2, GAD1, GAD2, GAP43, GAPDH, GDA, GDI1, GDI2, GIPC1, GIT1, GIT2, GLRA1, GLRB, GNA11, GNA13, GNAI1, GNAI2, GNAL, GNAO1, GNAQ, GNAS, GNAZ, GNB1, GNB2, GNB4, GNB5, GNG12, GNG13, GNG2, GNG3, GNG4, GNG7, GPC1, GPC4, GPC6, GPHN, GPM6A, GPR158, GPSM2, GRB2, GRIA1, GRIA3, GRIA4, GRID1, GRID2, GRID2IP, GRIK2, GRIK3, GRIN1, GRIN2A, GRIN2B, GRIP1, GRIPAP1, GRK2, GRK3, GRM1, GRM2, GRM3, GRM4, GRM5, GRM7, GRM8, GRN, GRP, GSK3B, GUCY1A1, GUCY1B1, HABP4, HAP1, HAPLN1, HCN1, HCRT, HIP1, HIP1R, HNRNPA0, HNRNPA1, HNRNPA2B1, HNRNPA3, HNRNPAB, HNRNPD, HNRNPF, HNRNPH1, HNRNPH2, HNRNPK, HNRNPL, HNRNPLL, HNRNPM, HNRNPU, HNRNPUL1, HNRNPUL2, HOMER1, HOMER2, HOMER3, HPCA, HRAS, HSP90AA1, HSPA8, HTR2A, ICAM5, IGF1R, IGSF11, IGSF21, IGSF8, IL1RAP, INA, INPP4A, IQGAP1, IQSEC1, IQSEC2, IQSEC3, ITGA3, ITGA5, ITGB1, ITGB3, ITGB5, ITPKA, ITPR1, ITPR3, ITSN1, JAK2, KALRN, KCNA1, KCNA2, KCNA3, KCNA4, KCNAB2, KCNB1, KCNC1, KCNC2, KCNC3, KCNC4, KCND2, KCND3, KCNH1, KCNJ11, KCNJ3, KCNJ6, KCNJ9, KCNK1, KCNK2, KCNMA1, KCNN2, KCNQ2, KCNQ3, KCNQ5, KCNT1, KCTD12, KCTD16, KCTD8, KIF1B, KIF21A, KIF21B, KIF2A, KIF3A, KIF3B, KIF5A, KIF5B, KIF5C, KIFAP3, KPNA1, KPNA2, LAMA2, LAMA4, LAMB2, LAMP1, LAMP5, LASP1, LATS1, LGI1, LHFPL4, LIMK1, LIN7A, LIN7B, LIN7C, LINGO1, LINGO2, LMAN1, LPAR1, LRFN1, LRFN2, LRFN3, LRFN4, LRFN5, LRP1, LRP4, LRP8, LRRC4, LRRC4B, LRRC4C, LRRC7, LRRK2, LRRTM1, LRRTM2, LRRTM3, LRRTM4, LYN, LZTS1, LZTS3, MADD, MAGI1, MAGI2, MAGI3, MAL2, MAP1A, MAP1B, MAP1LC3A, MAP1LC3B, MAP2, MAP2K1, MAPK1, MAPK10, MAPK14, MAPK3, MAPK8, MAPK9, MARCKS, MARCKSL1, MARK1, MARK2, MCTP1, MDGA1, MDGA2, MECP2, MGLL, MIB1, MIB2, MINK1, MKLN1, MLF2, MOB4, MPDZ, MPP1, MPP2, MRTFA, MRTFB, MTOR, MYH10, MYLK, MYO5A, MYO6, MYO9A, NAE1, NAPA, NAPB, NAPEPLD, NAPG, NBEA, NCAM1, NCAM2, NCAN, NCDN, NCKAP1, NCKIPSD, NCS1, NCSTN, NECAB2, NECAP1, NECTIN1, NECTIN3, NEDD4, NEDD4L, NEDD8, NEFH, NEFL, NEFM, NEGR1, NEO1, NETO1, NETO2, NF1, NGDN, NGEF, NGFR, NLGN1, NLGN2, NLGN3, NOS1, NOS1AP, NPTN, NPTX1, NPTX2, NPY, NPY1R, NR3C1, NRCAM, NRGN, NRN1, NRP1, NRP2, NRXN2, NRXN3, NSF, NSG1, NSG2, NSMF, NTM, NTN1, NTNG1, NTNG2, NTRK2, NTRK3, NUDT3, NUMB, NUMBL, NWD2, NXPH1, OGT, OLFM1, OLFM2, OPHN1, OPRM1, OSBPL2, OTOF, OXT, P2RX7, P2RY1, PABPC1, PACSIN1, PACSIN2, PAFAH1B1, PAK2, PAK3, PAK5, PAK6, PALM, PARK7, PARN, PCBP1, PCBP2, PCDH8, PCLO, PDE10A, PDE4A, PDLIM4, PDLIM5, PDXP, PENK, PFN1, PFN2, PGRMC2, PHACTR1, PHB1, PHB2, PHF24, PI4K2A, PICALM, PIK3C3, PIN1, PIP5K1C, PJA2, PLAT, PLCB1, PLCB3, PLCG1, PLCXD3, PLEKHG5, PLG, PLK2, PLPPR4, PLS3, PLXNA1, PLXNA4, PLXNB1, PLXNC1, PLXND1, PNKD, PORCN, PPA2, PPFIA2, PPFIA3, PPM1H, PPP1CA, PPP1CC, PPP1R1B, PPP1R9B, PPP2CA, PPP2R1A, PPP2R2A, PPP3CA, PPP3CB, PPP3CC, PPP3R1, PPT1, PRAF2, PRICKLE1, PRICKLE2, PRKACA, PRKAR1A, PRKAR1B, PRKAR2B, PRKCA, PRKCB, PRKCD, PRKCE, PRKCG, PRKCI, PRMT8, PRNP, PRRT1, PRRT2, PRUNE2, PSD, PSD2, PSD3, PSEN2, PTEN, PTK2, PTK2B, PTN, PTPN1, PTPN23, PTPRA, PTPRD, PTPRF, PTPRN2, PTPRO, PTPRS, PTPRT, PTPRZ1, PUM2, PURA, PURG, QKI, RAB10, RAB11A, RAB11B, RAB11FIP5, RAB14, RAB18, RAB1A, RAB1B, RAB21, RAB26, RAB27B, RAB2A, RAB33B, RAB35, RAB3A, RAB3B, RAB3C, RAB4A, RAB4B, RAB5A, RAB5B, RAB5C, RAB6A, RAB6B, RAB8A, RAB8B, RABAC1, RABEP1, RABGEF1, RAC1, RAC3, RALA, RALBP1, RANBP6, RAP1A, RAP1B, RAP2A, RAPGEF2, RAPGEF4, RASGRF1, RASGRF2, RBMX, RDX, RELA, RELN, RGS12, RGS14, RGS7, RGS7BP, RGS9, RHEB, RHOA, RHOB, RHOG, RIMBP2, RIMS1, RIMS2, RIMS3, RIMS4, RMDN3, RNF34, ROCK1, ROCK2, ROGDI, RPH3A, RPL10, RPL11, RPL12, RPL13, RPL13A, RPL14, RPL15, RPL17, RPL18, RPL18A, RPL19, RPL21, RPL22, RPL23, RPL23A, RPL24, RPL26, RPL27, RPL27A, RPL28, RPL29, RPL3, RPL30, RPL31, RPL32, RPL34, RPL35, RPL35A, RPL36, RPL36A, RPL37A, RPL38, RPL4, RPL5, RPL6, RPL7, RPL7A, RPL8, RPL9, RPLP0, RPLP2, RPS10, RPS11, RPS12, RPS13, RPS14, RPS15, RPS15A, RPS16, RPS17, RPS18, RPS19, RPS2, RPS20, RPS21, RPS23, RPS24, RPS25, RPS26, RPS27A, RPS28, RPS3, RPS4X, RPS5, RPS6, RPS6KA1, RPS6KA4, RPS6KA5, RPS6KB1, RPS6KC1, RPS7, RPS8, RPS9, RPSA, RTN3, RTN4, RTN4R, S1PR1, S1PR5, SACM1L, SAMD4A, SARM1, SCAMP1, SCAMP5, SCG2, SCN1A, SCN2A, SCN8A, SCRIB, SCRN1, SDC2, SDCBP, SEC22B, SEMA3A, SEMA4B, SEMA4C, SEMA4D, SEMA4F, SEMA7A, SEPTIN11, SEPTIN2, SEPTIN3, SEPTIN4, SEPTIN5, SEPTIN6, SEPTIN7, SEPTIN8, SEPTIN9, SEZ6L, SFPQ, SGIP1, SGTA, SH3GL1, SH3GL2, SH3GL3, SH3GLB2, SH3KBP1, SHANK1, SHANK2, SHANK3, SHARPIN, SHISA6, SHISA7, SHISA9, SIGMAR1, SIPA1L1, SIPA1L2, SIPA1L3, SIRT2, SKP1, SLC10A4, SLC12A5, SLC16A1, SLC16A7, SLC17A5, SLC17A6, SLC17A7, SLC17A8, SLC18A2, SLC1A1, SLC1A2, SLC1A6, SLC24A2, SLC29A1, SLC2A3, SLC2A4, SLC30A1, SLC30A3, SLC32A1, SLC3A2, SLC4A8, SLC6A1, SLC6A11, SLC6A17, SLC6A2, SLC6A3, SLC6A4, SLC6A6, SLC6A7, SLC6A8, SLC6A9, SLC8A1, SLC8A2, SLC8A3, SLC9A6, SLIT2, SLITRK1, SLITRK2, SLITRK3, SLITRK4, SLITRK5, SNAP23, SNAP25, SNAP29, SNAP47, SNAP91, SNAPIN, SNCA, SNCB, SNPH, SNX1, SNX14, SNX16, SNX27, SNX4, SNX6, SNX9, SORCS3, SORT1, SOS1, SPARC, SPARCL1, SPTAN1, SPTBN1, SQSTM1, SRC, SRCIN1, SRGAP2, SRGAP3, SRPK2, SST, STAT3, STAU1, STAU2, STK38, STK38L, STON2, STRN, STRN3, STRN4, STX12, STX16, STX1A, STX1B, STX3, STX4, STX6, STXBP1, STXBP5, STXBP5L, SUMO1, SUMO2, SUMO3, SUSD4, SV2A, SV2B, SV2C, SVOP, SWAP70, SYN1, SYN2, SYN3, SYNCRIP, SYNDIG1, SYNE1, SYNGAP1, SYNGR1, SYNGR3, SYNJ2, SYNPO, SYNPR, SYP, SYPL1, SYT1, SYT10, SYT11, SYT12, SYT17, SYT2, SYT3, SYT4, SYT6, SYT7, SYT9, TAC1, TAGLN3, TAMALIN, TANC1, TANC2, TAOK2, TBC1D24, TBC1D2B, TCN1, TENM1, TENM4, TERF2, TFRC, THY1, TLN2, TMEM108, TMEM163, TMEM230, TMUB1, TNC, TNIK, TNK2, TNR, TPD52, TPRG1L, TRAF6, TRAPPC4, TRIM3, TRIM9, TRIO, TSC1, TSPAN7, TSPOAP1, TTYH1, TUBB, TUBB2B, TUFM, UBE2I, UBE2M, UBE2N, UBE2V1, UBE3A, UBE3B, UNC13A, UNC13B, UNC13C, USP14, USP46, USP5, USP8, USP9X, VAC14, VAMP1, VAMP2, VAMP3, VAMP4, VAMP7, VAPA, VASP, VCP, VCPIP1, VDAC1, VEZT, VGF, VLDLR, VPS11, VPS18, VPS26B, VPS29, VPS33B, VPS35, VPS45, VPS52, VTI1A, WASF1, WASF2, WASF3, WASL, WDR1, WDR7, WFS1, WLS, WNK1, WWC1, YBX1, YBX3, YES1, YWHAE, YWHAG, YWHAH, YWHAQ, YWHAZ, ZDHHC17, ZDHHC2, ZDHHC5, ZDHHC8
